Source: Rummagene, which extracts columns of genes from supplementary tables. Genes are given as human symbols even where the study used another organism, and not in the table's order.

Genes (5): CXCL8, ESR1, MMP1, MMP3, SPP1
Column: medi-102-e35642.nxml--Gene_ID
Caption: small molecular compounds to 6 core target protein receptors were all < −5kcal/mol (Table **4**)  Docking binding energy of core target proteins with active componentCXCL8ESR1IL1βMMP1MMP3SPP1

Paper: PMC10627606
